Paper: PMC2906229
Source: Rummagene, which extracts columns of genes from supplementary tables. Genes are given as human symbols even where the study used another organism, and not in the table's order.

Column: v1.xml-TABLE_2-Unnamed_2
Genes (38): ABLIM1, ACADS, AQP3, BLNK, CDKN1C, CEBPD, CGN, CRYAB, CXCR4, CYP2C19, EEA1, ELF3, EPAS1, FBXO32, GNA14, GPN2, GPX2, GRTP1, H2BC5, HSPA1A, LGALS4, LNX1, MGST1, MXD1, MYOM1, NET1, NRARP, PIR, PRSS27, RHBDD2, RHCG, RNF144B, RPS20, SH3BGRL3, TJP2, VNN2, ZAR1, ZMYND8

Column: v1.xml-TABLE_3-Category
Genes (11): ALDH1A1, DUSP1, DUSP14, DUSP16, GJA1, GPX2, KRT15, KRT19, MGST1, MXI1, MYC

Column: v1.xml-TABLE_3-Symbol
Genes (21): CCND2, CDK6, CXCR4, CYP1A1, CYP2C19, DHRS3, DUSP5, GSR, HAGH, HES1, HSD17B11, ID1, ID2, KRT14, KRT5, MGST2, MXD1, NQO1, RRM2, SH3BGRL3, SQOR
